Paper: PMC8434712
Gene lists read by software from the paper's tables and supplementary files (Rummagene). Names were converted to human gene symbols, whatever the organism studied; row order is not kept.

Column: 13148_2021_Article_1164.nxml--Gene_annotation
Caption: been associated with the genes annotated to significant CpGs in our EWAS models (Table **4**)  CpGs associated with prenatal risk are linked to genes that have been associated with traits in the GWASdbBNIP3PRKAG2ZDHHC11LOC101929023LINC00261IGSF5KIF26BCOG4C15orf54ZNF398ROPN1BCDCA4CRYBB2P1TACC2MASP1MBIP
Genes (10): BNIP3, COG4, IGSF5, KIF26B, MASP1, MBIP, PRKAG2, TACC2, ZDHHC11, ZNF398

Column: 13148_2021_Article_1164.nxml--Gene
Genes (12): BNIP3, CDCA4, COG4, IGSF5, KIF26B, MASP1, MBIP, PRKAG2, ROPN1B, TACC2, ZDHHC11, ZNF398
